Source: Rummagene, which extracts columns of genes from supplementary tables. Genes are given as human symbols even where the study used another organism, and not in the table's order.

Genes (10): CTLA4, CBLB, TNFSF10, TNFRSF18, CD40LG, ENTPD1, CREM, NT5E, CD40, LAG3
Column: cimb-45-00042.nxml--Molecule
Caption: We investigated positive selection among Treg-mediated suppression pathways (**Table 4**)  Positive selection analysis of genes likely to be used by Tregs as suppressorsCTLA4CD40CD40LA20 (TNFAIP3)Neuropilin-1LAG3TGFβ1TRAILGZMCD39CD73ICERNFATPPRγp21SNFTGITRCbl-b

Paper: PMC9857879
